Gene lists read by software from the paper's tables and supplementary files (Rummagene). Names were converted to human gene symbols, whatever the organism studied; row order is not kept.

Genes (19): MERTK COL1A2 LIPE MMP9 MT-CO2 TIMP1 IL18 MMP2 NCEH1 IL6 ABCA1 IL10 LDAH CXCL9 COL1A1 FASN ABCG1 ARG1 CXCL10
Column: 41467_2024_50949_MOESM6_ESM.xlsx-Figure_7F-Unnamed_0

Paper: PMC11297204
